Paper: PMC3706900
Source: Rummagene, which extracts columns of genes from supplementary tables. Genes are given as human symbols even where the study used another organism, and not in the table's order.

Column: gm406-S9.XLS-Differentially-expressed_genes-Unnamed_7
Caption: by the miRNA expression profile (t-test P < 0.05; Table S4 in Additional file **9**)  Additional file 9Table S4. mRNAs differentially expressed across the good and poor prognostic groups. mRNAs significantly differentially expressed across the good and poor prognostic groups at the 0.05 level are shown along with FDR, a P-value based on random permutations of the data, and fold change  Click here for file
Genes (28): QRFPR, MZF1, FGA, GNPTAB, HTRA1, RBM22, COL8A1, USP47, PDE4DIP, SMAD5, SLC25A39, SLC33A2, ZNF565, DUSP19, ASNS, RAN, ZNF843, USP54, IL19, SPC25, PSAT1, FAM9B, PAX8, PPIL3, FXYD5, TSGA10, SLC25A29, RAB23

Column: gm406-S6.XLS-mRNAs-Genes_Associated_with_Recurrence
Caption: We repeated the analyses described above using mRNA data, and we identified **6**  Additional file 6Table S2. mRNAs associated with recurrence. mRNAs significantly associated with recurrence at the 0.05 level are shown along with FDR, a P-value based on random permutations of the data, and a univariate HR  Click here for file
Genes (59): ADGRF5, RCN3, VCY, FCGBP, FRYL, KIRREL1, BOC, FAM133A, DIPK1B, UTS2B, CCDC85A, ATMIN, NCSTN, SEMA6A, SHANK3, CAPNS1, GAGE2B, NEU4, MSLN, AKAP8L, ENOPH1, LAMC3, PNPLA7, GAP43, ACAN, GAGE12C, TNFRSF13C, SPON1, PDE4DIP, CYP4V2, IDH3A, LYAR, RECK, COMP, OSBPL1A, CCNC, AEBP1, YTHDC2, PPP2CB, CNOT3, MRPL48, HOXA3, SLC5A6, CTSA, GAGE12B, PLCD4, SLC27A1, CLSTN1, MFAP5, F7, TMEM119, ROR2, KAT6A, CD79B, HIPK3, MMP3, YIF1B, ERF, RAB23

Column: gm406-S14.XLS-Sheet1-Gene
Caption: ten top univariate models ranged between 0.67 and 0.76 (Table S5 in Additional file **14**)  Additional file 14Table S5. miRNAs and mRNAs associated with chemosensitivity. miRNAs and mRNAs univariately significant at the 0.05 level are shown along with regression statistics. The stability of these top-ranking associated features is reported as a fraction of random subsets of the data in which the highly ranked feature remains highly ranked  Click here for file
Genes (24): ASB3, RTN4, IGDCC3, RECK, PILRA, H2BC11, GYPC, SYT11, ACAN, SORBS1, PLCD4, CLDN5, JUN, BRD4, SLC38A10, CMTM4, SMTN, RPL6, RNFT2, BOC, CD163, CHAD, SLC16A9, ZNF841

Column: gm406-S7.XLS-Sheet1-Genes_Associated_with_Survival
Caption: with OS (Table S2 in Additional file 6 and Table S3 in Additional file **7**)  Additional file 7Table S3. mRNAs associated with survival. mRNAs significantly associated with survival at the 0.05 level are shown along with FDR, a P-value based on random permutations of the data, and a univariate HR  Click here for file
Genes (33): CCNC, MRC2, IGDCC3, OSBPL1A, PLCD4, LRRFIP2, CACNA2D3, PARP3, DCAF5, JPH1, F7, ACAN, PDGFRA, GAMT, SMTN, CD3D, GABPA, ADCY4, PPP2CB, COX15, CLYBL, SHANK3, AKAP8L, RECK, CKM, YIF1B, NCAPG, TSC2, IL11RA, IDH2, KLF10, BRD4, RCN3
